Gene lists read by software from the paper's tables and supplementary files (Rummagene). Names were converted to human gene symbols, whatever the organism studied; row order is not kept.

Genes (15): IL27 IL7 IL1B VEGFA CXCL10 CCL2 IL10 IL6 IL15 IL18 IL11 CXCL8 IL12A IL13 IL23A
Column: 41467_2021_25015_MOESM10_ESM.xlsx-Fig_1-Fig_1b

Genes (10): CCL2 TNF IL11 IL6 CXCL10 IL10 IL15 CXCL8 IL18 IL7
Column: 41467_2021_25015_MOESM10_ESM.xlsx-Fig_1-Unnamed_14

Genes (10): CXCL8 CCL2 IL18 IL6 IL13 TNF IL10 VEGFA CXCL10 IL11
Column: 41467_2021_25015_MOESM10_ESM.xlsx-Fig_S1-Fig_S1a

Paper: PMC8329225
